Source: Rummagene, which extracts columns of genes from supplementary tables. Genes are given as human symbols even where the study used another organism, and not in the table's order.

Genes (8): BAG6 CLIC1 C6orf47 GPANK1 CD80 PRB3 NDUFA2 PLEKHM1
Column: entropy-23-00424.nxml--Task
Caption: the proposed method and the comparison method in all tasks are detailly shown in **Table 3**  Experimental results of the average testing accuracies in all tasks (%)B1B2B3B4B5B6B7B8G1G2G3G4G5G6Average

Paper: PMC8065703
